Paper: PMC13540226
Gene lists read by software from the paper's tables and supplementary files (Rummagene). Names were converted to human gene symbols, whatever the organism studied; row order is not kept.

Column: NIHMS2190698-supplement-MMC2.docx-0-Gene
Genes (6): ALPL, BMP2, COL1A1, GAPDH, RUNX2, VEGFA
